Paper: PMC8021367
Gene lists read by software from the paper's tables and supplementary files (Rummagene). Names were converted to human gene symbols, whatever the organism studied; row order is not kept.

Column: medi-100-e25148-s003.docx-0-Regulator
Caption: Supplemental Digital Content
Genes (45): ARSA ATF6 ATG2A ATG2B ATG4B ATG4C ATG4D BAG1 BAG3 BAK1 BIRC5 BNIP3L CASP1 CASP4 CCR2 DAPK1 DLC1 DNAJB1 EIF2AK2 ERN1 FKBP1B GABARAPL2 HSPB8 IFNG IKBKB MAP1LC3A MAP1LC3C MAPK9 MYC NFE2L2 NKX2-3 NRG3 PEA15 PEX14 PEX3 PIK3C3 RAB1A RAB7A RGS19 RPS6KB1 RPTOR SPHK1 TP63 TSC1 VAMP7
